Gene lists read by software from the paper's tables and supplementary files (Rummagene). Names were converted to human gene symbols, whatever the organism studied; row order is not kept.

Genes (5): ITGB2 VEGFA STAT3 ICAM1 IL6
Column: 99473.nxml-Table_1-Genes

Paper: PMC12142178
